Paper: PMC12127252
Gene lists read by software from the paper's tables and supplementary files (Rummagene). Names were converted to human gene symbols, whatever the organism studied; row order is not kept.

Column: 12672_2025_Article_2826.nxml-Table_1-Gene_symbol
Genes (10): BCAN BNIP3L GBE1 HK2 IGFBP3 NDST1 PGK1 WSB1 XPNPEP1 ZNF292

Column: 12672_2025_2826_MOESM2_ESM.docx-0-Genes
Genes (13): ATP7A BCAN BNIP3L GBE1 HK2 IGFBP3 MAP3K1 MT2A NDST1 PGK1 WSB1 XPNPEP1 ZNF292
